Source: Rummagene, which extracts columns of genes from supplementary tables. Genes are given as human symbols even where the study used another organism, and not in the table's order.

Genes (7): CDKN2A, MLH1, SFRP1, SFRP2, SFRP5, TIMP2, TIMP3
Column: v1.xml-Table_1-Gene

Paper: PMC3883927
